Paper: PMC4066296
Gene lists read by software from the paper's tables and supplementary files (Rummagene). Names were converted to human gene symbols, whatever the organism studied; row order is not kept.

Column: 1755-8794-7-34-S8.xlsx-Sheet1-Target_Genes
Caption: of our prioritization approach, we compared our results to the Edwards’ list (Additional file **8**)  Additional file 8Comparison to previously reviewed functional genetic variants and their target genes. The table summarizes the comparison of our prediction results to the potential causal variants listed in the review by Edwards et al. 2013. A proportion of SNPs were not included in the input of our analysis. All SNPs that were included in our study met one or two (not all three) criteria in regulatory potential, TF binding affinity or TAF ChIP-seq binding  Click here for file
Genes (6): TERT, CCND1, SOX9, FGFR2, EIF3H, IRX4

Column: 1755-8794-7-34-S13.txt--TF
Caption: to 80.2, 69.6 to 82.2, and 78.1 to 90.5, respectively (Figure 6B; Additional file **13**)  Additional file 13An exhaustive list of differences in TF binding affinity for Lung.Meta LD80 SNPs. The table is a flat file of all PWMs predicted on each Lung.Meta LD80 SNP with the JASPAR 2010 PWM IDs, PWM scores in reference and risk alleles, and empirical p-values of the difference  Click here for file
Genes (48): NFKB1, NR4A2, FOXI1, TBXT, SRF, FOXF2, ESR1, FOXO3, FOXA1, IRF1, PPARG, RELA, REL, NFE2L2, NR2F1, REST, MAX, NFYA, PBX1, USF1, HNF1B, NFIL3, NR3C1, NKX3-1, NHLH1, PLAG1, GABPA, CTCF, HINFP, TBP, SP1, CREB1, FOXD1, IRF2, RREB1, FEV, TP53, HLF, STAT1, TEAD1, ELK4, ESR2, HNF1A, EBF1, INSM1, E2F1, RUNX1, MEF2A

Column: 1755-8794-7-34-S11.xlsx-Result_Prioritization_regIndex-Unnamed_17
Caption: SNPs, we identified a specific SNP with interesting cancer-related characteristics (Additional files 10 and **11**)  Additional file 11Results for functional prioritization of Lung.Meta LD80 SNP set. We list the prioritization results of the Lung.Meta LD80 SNP set. The columns include the information on the SNPs, regulatory potential in lung cancer and normal cell types, motif affinity differences (significant TFs concatenated with commas), overlap with TAF ChIP-seq data, information on the nearest gene, and nearby differentially expressed transcripts according to RNA-seq data (where data available). Log2 ((RPKMcancer + 1) / (RPKMnormal + 1)) were computed for TSSs within 200 kb up- and down- stream of each SNP, and SNPs with greater than 2 fold difference in expression between the lung cancer and normal cells were reported  Click here for file
Genes (170): VARS2, HFE, C2, HYKK, TRIM10, BAG6, KLRG1, GPANK1, MPZL2, H4C5, TGM7, GSN, APBA3, ZSCAN31, VARS1, MPZL3, JADE2, NT5DC3, TNXB, HLA-B, TGM5, ZNF391, DIO2, GNL1, POU5F1, C5, ZKSCAN4, WHR1, AGPAT1, MOG, HLA-DRB1, TRIM26, H3C11, MARVELD2, RNF39, CHRNA5, RGS16, CSNK2B, SLC44A4, IER3, OR2B8, SORBS3, JAML, H2BC15, CTSH, PSORS1C1, H1-5, CCR3, TBC1D8, C6orf15, PPIP5K1, TRIM39, TRIM40, DPF3, HLA-DRA, H4C11, CHRNB4, MAPDA, ABCF1, RAD52, MAP4K1, PSMA4, TUBGCP4, PRRT1, H3C8, ZSCAN9, PPP1R11, OR2I1, OR12D3, H4C13, H4C4, ZFP57, GABBR1, EHMT2, HLA-DOB, CFB, MUCL3, HLA-C, CNTRL, ZKSCAN3, PMFBP1, CDSN, PGBD1, CLIC1, ZBTB16, MORF4L1, LCMT2, MAP1A, MRPL54, HLA-F, TRIM31, CCHCR1, ZBTB12, CHRNA3, HLA-DQB2, BTNL2, DCAF4, OR2B2, GTF2H4, PSG1, HLA-DQB1, OR2W1, HLA-A, IP6K2, H2AC15, TSBP1, PHC1, OR2B3, ATF6B, LTF, NOTCH4, OR2J3, TERT, COL19A1, MSH5, RNF5, H2AC16, OR12D2, OR2H2, TUBB, OR2H1, CARMIL1, RPP21, IREB2, H4C12, H2AC7, TP53BP1, TCF19, H2BC11, OR14J1, TAF9, H3C6, EGFL8, SFTA2, H2AC14, MUC21, UBR1, RTP3, HLA-DQA1, MAS1L, M6PR, ZSCAN16, CLPTM1L, TRIM15, RAD17, RNASET2, ZSCAN12, FLOT1, CNTN5, PRRC2A, ZSCAN23, H2BC13, DHX16, RAB14, TRIM27, ZSCAN29, WNK1, OR10C1, KCNJ3, SKIC2, MICB, DDR1, H4C8, AIF1, TRIM39-RPP21, SRD5A3, H2BC14, H3C12, C6orf136, TMEM268
